Gene lists read by software from the paper's tables and supplementary files (Rummagene). Names were converted to human gene symbols, whatever the organism studied; row order is not kept.

Genes (8): C12orf57, C2, C3, C4A, C5, C6, C7, C9
Column: main.nxml--No
Caption: mixture remained constant. The column backpressure decreased with an increasing weight ratio of SBVI (**Table 1**)  Optimization of preparation conditions for poly(SBVI-co-PETA) monolithSBVIC1C2C3C4C5C6C7C8C9C10

Paper: PMC9615578
